Paper: PMC10264625
Gene lists read by software from the paper's tables and supplementary files (Rummagene). Names were converted to human gene symbols, whatever the organism studied; row order is not kept.

Column: fonc-13-1206768.nxml--Gene_name; fonc-13-1206768.nxml--Gene_symbol; fonc-13-1206768.pdf-3-Gene_name; fonc-13-1206768.pdf-7-Gene_symbol
Caption: and progression of the disease may be caused by the deregulation of these genes. **Table 5**  Predicted miRNA targetsDOCK4SASH1ID2GJA4TBX2HBEGFNPR1GATA3CD24DDR1
Genes (10): CD24, DDR1, DOCK4, GATA3, GJA4, HBEGF, ID2, NPR1, SASH1, TBX2

Column: fonc-13-1206768.nxml--Gene
Caption: and progression of the disease may be caused by the deregulation of these genes. **Table 5**  Predicted miRNA targetsDOCK4SASH1ID2GJA4TBX2HBEGFNPR1GATA3CD24DDR1
Genes (9): CD24, DDR1, DOCK4, GATA3, GJA4, HBEGF, NPR1, SASH1, TBX2

Column: fonc-13-1206768.pdf-6-Unnamed_0
Genes (6): GATA3, GJA4, HBEGF, NPR1, SASH1, TBX2
